Paper: PMC2551605
Source: Rummagene, which extracts columns of genes from supplementary tables. Genes are given as human symbols even where the study used another organism, and not in the table's order.

Column: 1755-8794-1-39.nxml--Symbol
Caption: greater than 2 fold in the poor prognosis groups in our training dataset (Table **4**)  Expression of cell cycle genes in breast cancersBIRC5BRCA2CCNA2CCNB1CCNB2CCNE1CCNE2CDC2CDC20CDC25ACDC45LCDC6CDKN2ACHEK1CKS1BCKS2E2F1GTSE1KPNA2MAD2L1MCM2MCM4MCM5MCM6MKI67RAD51
Genes (25): CDC20, CHEK1, CKS2, CKS1B, BIRC5, CCNE1, CCNE2, CCNB2, RAD51, CCNA2, CDKN2A, E2F1, GTSE1, MCM2, MKI67, MAD2L1, CDC6, MCM4, CDC45, MCM5, KPNA2, CCNB1, CDC25A, MCM6, BRCA2
